Paper: PMC8095380
Gene lists read by software from the paper's tables and supplementary files (Rummagene). Names were converted to human gene symbols, whatever the organism studied; row order is not kept.

Column: Table_2.xlsx-Total-Supplement_2_The_326_DOR-related_human_genes
Caption: 326 DOR-related targets were obtained from the DisGeNET, GeneCards, and NCBI Gene databases ( **Supplementary 2**)  Click here for additional data file
Genes (216): AARS2, ABCB1, ABO, ADIPOQ, AFP, AGRP, AKT1, ALB, ALDH2, ALOX5, AMH, APOE, AR, ARTN, ATG7, BAX, BCL2, BCL2L1, BDNF, BMP15, BMP6, BNC1, BOK, BRAF, BRCA1, BRCA2, BRD2, CALB2, CASP3, CASP8, CCL2, CCL5, CCN2, CCND1, CCR6, CD34, CD44, CDH1, CDKN2A, CGA, CHEK2, CRP, CSF1, CSF2, CSF3, CTNNB1, CXCL1, CXCL10, CXCL12, CXCL8, CXCR4, CXXC5, CYP17A1, CYP19A1, DAB2, DIAPH2, DICER1, EDN1, EGF, EGFR, EIF4ENIF1, ENG, EPCAM, EPPIN, ERBB2, ERCC6, ESR1, ESR2, F9, FANCM, FAS, FASLG, FDPS, FES, FGF2, FGFR2, FGFR3, FIGLA, FMR1, FN1, FOXC1, FOXL2, FOXP3, FSHB, FSHR, FSTL3, GALT, GAPDH, GATA4, GDF9, GNRH1, GNRHR, GPC3, GREM1, H2AC18, HFM1, HGF, HIF1A, HP, HRAS, HSP90AA1, ICOSLG, IFNG, IGF1, IGF1R, IGF2, IGF2R, IGFBP3, IL10, IL13, IL17A, IL1A, IL1B, IL2, IL4, IL6, INHBB, INS, INSR, JAK1, JAK2, KISS1, KISS1R, KIT, KRAS, KRT20, KRT7, LEP, LGR6, LHCGR, LMNA, MAPK1, MAPT, MCM8, MCM9, MFN2, MLH1, MMP1, MMP2, MMP9, MRPS22, MSH2, MSH5, MSH6, MTHFR, MTOR, MUC1, MUC5AC, MYC, NOBOX, NOTCH1, NPPB, NR0B1, NR5A1, NTRK1, NUP107, OPCML, OPRD1, OVCA2, PALB2, PARP1, PGR, PHB1, PIK3CA, PLAU, PLCG1, PNPLA2, POF1B, POLG, PRKN, PRL, PSMC3IP, PTEN, PTGS2, RAD51, RAD51C, RAD51D, RBM12, RRAS2, SERPINA3, SERPINE1, SERPINF1, SF1, SHBG, SLC2A1, SLCO2A1, SMAD4, SMARCB1, SOCS2, SOHLH1, SOX9, SPARC, SRC, SRY, STAG3, STAT1, STAT3, SYCE1, SYP, TERT, TGFB1, TGFB2, THBS1, TIMP1, TLR4, TNF, TNFRSF11B, TNFSF10, TOPAZ1, TP53, TP53INP2, TP63, TWNK, VEGFA, WNT4, WT1

Column: Table_2.xlsx-DisGenet-Gene
Caption: 326 DOR-related targets were obtained from the DisGeNET, GeneCards, and NCBI Gene databases ( **Supplementary 2**)  Click here for additional data file
Genes (41): ABO, AGRP, AMH, AR, ARTN, BRCA1, BRD2, CCL2, CCN2, CRP, CXXC5, DIAPH2, EIF4ENIF1, ESR1, F9, FDPS, FES, FMR1, FOXC1, FOXP3, FSHR, FSTL3, GDF9, GREM1, IGF1, IGF2, IGF2R, LGR6, LHCGR, MFN2, NR5A1, OPRD1, PNPLA2, POF1B, PTGS2, RBM12, SERPINF1, SLCO2A1, SOCS2, TP53, TP53INP2

Column: Table_2.xlsx-GeneCards-Gene_Symbol
Caption: 326 DOR-related targets were obtained from the DisGeNET, GeneCards, and NCBI Gene databases ( **Supplementary 2**)  Click here for additional data file
Genes (1061): ABCA1, ABCA3, ABCB1, ABCC8, ABL1, ACAD9, ACADVL, ACAN, ACAT1, ACE, ACHE, ACP3, ACTA1, ACTA2, ACTB, ACTC1, ACTR2, ACTR3, ADA, ADAM12, ADAMTS13, ADCY10, ADCYAP1, ADGRL2, ADH1B, ADIPOQ, ADK, ADM, ADORA2A, ADRA1A, ADRA2B, ADRB1, ADRB2, AFP, AGER, AGK, AGT, AGTR1, AGTR2, AHR, AHSP, AIFM1, AKR1B1, AKT1, ALB, ALDH1A1, ALDH2, ALMS1, ALOX5, AMBP, AMER1, AMH, AMHR2, ANGPT1, ANLN, ANTXR2, ANXA5, APC, APOA1, APOB, APOE, APP, AQP2, AQP4, AR, ARNT, ARRB2, ARX, ATAD3A, ATF2, ATF3, ATG7, ATP2A2, AVPR1A, AXIN1, AZIN2, B2M, B3GAT1, BAG1, BAX, BCHE, BCL2, BCL2L1, BCL6, BCR, BDNF, BGLAP, BIRC5, BLOC1S1, BLZF1, BMP15, BMP2, BMP6, BMPR1A, BMPR1B, BRAF, BRCA1, BRCA2, BTK, C1QBP, C3, C5AR1, CA2, CA9, CACNA1C, CALB2, CALCA, CALCRL, CALR, CAMK2G, CANX, CARS2, CASP10, CASP3, CASP8, CASP9, CASR, CAT, CAV1, CBFB, CBS, CCK, CCL11, CCL13, CCL18, CCL2, CCL22, CCL3, CCL4, CCL5, CCL7, CCN1, CCN2, CCN3, CCND1, CCR2, CCR3, CCR5, CCR6, CCR7, CD14, CD19, CD22, CD27, CD34, CD36, CD4, CD40, CD40LG, CD44, CD52, CD55, CD58, CD59, CD68, CD79A, CD83, CD86, CD8A, CD99, CDH1, CDH15, CDH2, CDH3, CDH5, CDIPT, CDK4, CDK7, CDKN1A, CDKN1B, CDKN1C, CDKN2A, CDKN2B, CEACAM3, CEACAM5, CEBPA, CEL, CENPA, CFI, CFTR, CGA, CGB3, CGB5, CGB7, CHEK2, CHGA, CHI3L1, CHKA, CHRM1, CHUK, CLDN1, CLDN7, CLEC4A, CNR1, COG2, COL11A1, COL18A1, COL1A1, COL1A2, COL2A1, COL3A1, COQ2, COX5A, COXFA4, CPT2, CR1, CR2, CRAT, CREM, CRH, CRP, CSF1, CSF2, CSF3, CSN1S1, CTCF, CTLA4, CTNNB1, CTSD, CTSG, CTSK, CUL1, CUL2, CUL3, CUL4A, CUL4B, CUL5, CXCL1, CXCL10, CXCL12, CXCL2, CXCL5, CXCL8, CXCL9, CXCR1, CXCR2, CXCR3, CXCR4, CXXC5, CYB5A, CYCS, CYP11B2, CYP17A1, CYP19A1, CYP21A2, CYP2C19, CYP2C9, CYP2D6, DARS2, DCN, DCUN1D1, DDB1, DDR1, DDX3Y, DDX4, DES, DGUOK, DHCR24, DICER1, DKC1, DMPK, DNAH8, DNM1L, DNMT3A, DPP4, DPP9, DPYD, DRD1, DRD2, DRD3, DRD4, DSP, E2F1, E2F4, EARS2, ECHS1, EDN1, EDNRA, EDNRB, EGF, EGFR, EGR1, ELANE, ELN, ELOB, ENG, ENO1, ENO2, ENPP1, ENPP2, EP300, EPCAM, EPM2A, EPO, EPPIN, ERBB2, ESR1, ESR2, ESRRB, ETV6, EWSR1, EXT1, EXT2, EZR, F2, F2R, F3, F8, FANCG, FARS2, FAS, FASLG, FASN, FAT1, FAT4, FBLN1, FBXW7, FCER2, FCGR3A, FGF1, FGF10, FGF2, FGF23, FGF3, FGF6, FGF7, FGFR2, FGFR3, FHIT, FKBP1A, FLNA, FLOT1, FLOT2, FLT1, FLT3, FLT3LG, FLT4, FMR1, FN1, FOXL2, FOXO3, FOXRED1, FPGS, FPR1, FPR2, FSCN1, FSHB, FSHR, FTO, FURIN, G6PC1, G6PD, GABARAPL1, GABBR1, GAD1, GAD2, GAL, GALNT3, GALT, GAPDH, GAS6, GAST, GATA1, GATA2, GATA4, GC, GCG, GCK, GDF9, GDI1, GFAP, GFM1, GFRA1, GGT1, GH1, GHR, GHRH, GHRHR, GHRL, GJA8, GLA, GLO1, GLP1R, GLUD1, GLUL, GNA13, GNAI1, GNAS, GNB1, GNRH1, GNRHR, GPC3, GPC4, GPT, GPX1, GPX4, GREM1, GRIN2B, GRP, GSN, GSR, GSTA1, GSTP1, H1-1, H1-5, H2AC18, H6PD, HACD1, HADHA, HADHB, HCRT, HFE, HGF, HIBCH, HIF1A, HJV, HLA-A, HLA-B, HLA-C, HLA-DQA1, HLA-DQB1, HLA-DRB1, HLA-G, HMBS, HMGA2, HMGB1, HMGCL, HMGCR, HMMR, HMOX1, HNF1A, HNF1B, HNF4A, HOXA1, HP, HRAS, HRH1, HRH2, HRK, HS6ST2, HSD11B1, HSF1, HSP90AA1, HSPA1A, HSPA4, HSPG2, HTR1A, HTR1B, HTR2A, HTR3A, HTR7, HTRA2, HTT, IBSP, ICAM1, ICOSLG, IDH1, IDO1, IFI27, IFNA1, IFNB1, IFNG, IGF1, IGF1R, IGF2, IGFBP1, IGFBP3, IGFBP5, IKBKB, IKBKG, IL10, IL11, IL13, IL17A, IL18, IL1A, IL1B, IL1R1, IL1RN, IL2, IL22RA2, IL2RA, IL2RB, IL3, IL33, IL4, IL5, IL6, IL6R, IMPA1, INA, INHA, INHBB, INS, INSR, IRAK1, IRF7, IRS1, ITGA2B, ITGA4, ITGAL, ITGAM, ITGAX, ITGB2, ITLN1, ITPR1, ITPR2, ITPR3, IVL, JAG1, JAK1, JAK2, JARID2, JUP, KCNE1, KCNH1, KCNH2, KCNJ5, KCNMA1, KCNN1, KCNN3, KCNQ1, KEAP1, KIF16B, KISS1, KISS1R, KIT, KITLG, KL, KLK3, KMT2A, KNG1, KRABD4, KRAS, KRT1, KRT10, KRT13, KRT14, KRT17, KRT18, KRT19, KRT20, KRT4, KRT5, KRT7, KRT8, LAMA1, LCAT, LDHA, LDLR, LEP, LEPR, LGALS3, LGR5, LGR6, LHB, LHCGR, LHX3, LIF, LIFR, LIG4, LIPC, LIPE, LMNA, LOX, LPA, LPAR1, LPL, LPP, LRP1, LRP2, LRPPRC, LRRK2, LYRM7, MAOA, MAOB, MAP1LC3A, MAP1LC3B, MAP2K1, MAPK1, MAPK10, MAPK14, MAPK3, MAPK8, MAPT, MARCKS, MATN1, MB, MBD1, MBP, MC4R, MCL1, MCM8, MDH2, MDM2, MDM4, MECP2, MED12, MEN1, MFN2, MGAM, MITF, MKI67, MLH1, MLXIPL, MME, MMP1, MMP11, MMP12, MMP13, MMP2, MMP7, MMP9, MPO, MPP2, MPP3, MRPS16, MRPS22, MRPS34, MSH2, MSH6, MSN, MT-ATP6, MT-CO1, MT-CO2, MT-CO3, MT-CYB, MT-ND1, MT-ND4, MT-ND5, MT3, MTHFR, MTOR, MUC1, MUC3A, MUC5AC, MUC5B, MYB, MYC, MYCN, MYD88, MYF5, MYO5A, MYOG, NAGLU, NARS2, NCAM1, NCR1, NDUFA12, NDUFA13, NDUFA5, NDUFA9, NDUFAF2, NDUFS2, NDUFS3, NDUFS4, NDUFS8, NEFL, NES, NEU1, NEUROD1, NF1, NF2, NFATC1, NFATC4, NFE2L2, NFKB1, NFKBIA, NKX2-1, NME1, NNMT, NOS1, NOS2, NOS3, NOTCH1, NOTCH3, NOTCH4, NOX4, NPHS1, NPM1, NPPA, NPPB, NPR3, NPY, NPY2R, NR0B1, NR1H2, NR1I2, NR3C2, NR5A1, NRAS, NRF1, NSF, NT5E, NTRK1, NTRK2, NUDT6, NUP214, OGDH, OLR1, OPRD1, OPRK1, OPRL1, OPRM1, OTC, OXT, OXTR, P2RX7, PAF1, PALB2, PARP1, PAX2, PAX3, PAX4, PAX6, PAX7, PAX8, PBK, PBX1, PC, PCK2, PCNA, PCSK1, PCSK2, PCSK4, PCSK6, PCSK7, PCSK9, PDGFA, PDGFB, PDGFRA, PDGFRB, PDIA3, PDK4, PDSS1, PDX1, PDYN, PDZK1, PECAM1, PER2, PGF, PGR, PHB1, PI3, PICALM, PICK1, PIGT, PIK3C2A, PIK3CA, PIK3R1, PLA2G2A, PLA2G7, PLAT, PLAU, PLAUR, PLCE1, PLCG1, PLEC, PLIN1, PLIN2, PLIN3, PML, PNPLA2, PNPLA3, PNPO, PNPT1, PODXL, POLG, POLG2, POLR2L, POMC, PON1, POSTN, PPA1, PPARA, PPARG, PPARGC1A, PPIG, PPP3CA, PPP3R1, PRAME, PRDM10, PRDX5, PRKAA1, PRKAA2, PRKAB1, PRKAG2, PRKAR1A, PRKCA, PRKCD, PRKCE, PRKCI, PRKN, PRL, PRLR, PRODH, PRSS8, PRTN3, PSAT1, PTCH1, PTCH2, PTEN, PTGS1, PTGS2, PTH1R, PTK2B, PTPN1, PTPN11, PTPN3, PTPRC, PTPRN, PTX3, PYGM, PYY, RAB6A, RAD51, RAMP1, RAMP2, RAPGEF4, RARA, RARS1, RARS2, RASA1, RASGRP1, RBP1, RBP4, RBX1, RCVRN, RECK, RECQL4, REN, REST, RET, RETN, RGS3, RNF146, RNF7, RPGR, RPL4, RPN1, RPS6KA1, RPS6KB1, RRM2B, RUNX1, RUNX2, RYR1, S100A1, S100A4, S100B, SCD, SCGB1A1, SCN5A, SCT, SDC1, SDHA, SDHB, SDHC, SDHD, SECISBP2, SELL, SELP, SERPINA1, SERPINA12, SERPINA3, SERPINA6, SERPINA7, SERPINB3, SERPINB4, SERPINB5, SERPINC1, SERPINE1, SERPING1, SERPINH1, SFTPB, SFTPD, SFXN4, SGCB, SGCG, SGPL1, SHBG, SHC1, SHOX, SIRT1, SIRT3, SIRT5, SIRT6, SIX1, SLC16A1, SLC16A4, SLC17A5, SLC1A2, SLC1A3, SLC22A3, SLC25A3, SLC25A4, SLC2A1, SLC2A4, SLC30A8, SLC38A2, SLC5A1, SLC6A3, SLC6A4, SLC7A7, SLC8A1, SLPI, SMAD1, SMAD2, SMAD3, SMAD4, SMAD5, SMAD7, SMARCB1, SMC3, SMN1, SMURF1, SNAI1, SNAP25, SNCA, SOAT1, SOCS3, SOD1, SOD2, SOS1, SOX9, SPARC, SPIN1, SPINT2, SPP1, SQSTM1, SRC, SRD5A1, SRF, SRY, SST, ST14, ST3GAL5, ST6GAL1, STAT1, STAT3, STAT6, STING1, STK11, STN1, STUB1, SUFU, SYK, SYP, TAC1, TAC3, TACR1, TARS2, TBX5, TBXA2R, TBXT, TCF7L2, TEK, TERF1, TERT, TF, TFAM, TFR2, TFRC, TG, TGFA, TGFB1, TGFB2, TGFB3, TGFBR1, TGIF1, TGM2, TH, THBD, THBS1, THPO, THRB, THY1, TIMM50, TIMP1, TJP1, TKT, TLR2, TLR3, TLR4, TLR9, TMPO, TNF, TNFAIP8, TNFRSF11B, TNFRSF12A, TNFRSF1B, TNFSF10, TNFSF11, TNFSF13B, TNKS, TNNT2, TOLLIP, TOP1, TP53, TP63, TP73, TPH2, TPK1, TPM3, TPPP3, TPX2, TRAF3, TREH, TRH, TRIM21, TRIM22, TRIM28, TRIM32, TRIM5, TRIP13, TSC1, TSC2, TSHB, TSHR, TSLP, TSPAN7, TSPO, TTN, TTPA, TTR, TUBB, TUBG1, TWIST1, TWNK, TXN2, TXNRD2, TYMP, TYMS, UBC, UBE2D3, UBE2L3, UCP1, UCP2, UMOD, UQCRC2, VAMP2, VCAM1, VEGFA, VEGFC, VHL, VIM, VIP, VTI1B, VWF, WARS2, WNT1, WNT4, WNT7A, WRN, WT1, WTIP, WWC1, XDH, XIAP, YARS2, ZAP70, ZP3

Column: Table_2.xlsx-NCBI_Gene_database-Symbol
Caption: 326 DOR-related targets were obtained from the DisGeNET, GeneCards, and NCBI Gene databases ( **Supplementary 2**)  Click here for additional data file
Genes (26): ADIPOQ, ALDH2, AMH, APOE, AR, ATG7, BDNF, BRCA1, CYP17A1, ESR1, FMR1, GDF9, IGF1, IL13, IL1B, IL6, INHBB, LEP, MAPT, MTOR, MYC, NPPB, NR5A1, THBS1, TNF, TNFRSF11B

Column: Table_4.xlsx-Sheet1-Supplement_4_The_26_common_targets_of_melatonin_and_DOR
Caption: therapeutic targets were obtained using the Venn Diagram tool (http://bioinformatics.psb.ugent.be/webtools/Venn/) ( Figure 4A and **Supplementary 4**)  Click here for additional data file
Genes (26): ABO, AKT1, ALB, AR, BCL2, BCL2L1, CASP3, CYP19A1, EGFR, ESR1, FGFR2, HRAS, HSP90AA1, IL2, INSR, JAK2, KIT, MAPK1, MMP1, PGR, PLAU, PTGS2, SHBG, SRC, STAT1, TGFB2

Column: Table_1.xlsx-Sheet1-Supplement_1_The_summary_of_putative_targets_of_melatonin
Caption: obtained after removing duplications from the PharmMapper, SuperTarget, DrugBank, SwissTargetPrediction, and TCMSP databases ( **Supplementary 1**)  Click here for additional data file
Genes (195): ABL1, ABO, ACADM, ACAT1, ACE, ACHE, ADAM17, ADAMTS17, ADH1C, AKR1B1, AKR1C1, AKR1C3, AKT1, ALB, AMD1, AMY1B, ANXA5, AR, ARG1, ASMT, ATOX1, AZGP1, B3GAT3, BACE1, BCHE, BCL2, BCL2L1, BHMT, BIRC7, BMP2, BMP7, BST1, CA1, CA2, CALM1, CALR, CASP1, CASP3, CASP7, CBR1, CCL24, CCNA2, CD1A, CDA, CDK2, CDK6, CES1, CFB, CFD, CHEK1, CRABP2, CSNK1G2, CTNNA1, CTSB, CTSD, CTSF, CTSS, CYCS, CYP11A1, CYP19A1, CYP1A1, CYP1A2, CYP1B1, CYP2C19, CYP2C9, DCK, DPEP1, DPP4, DTYMK, DUSP6, DUT, EGFR, EIF4E, ELANE, EPHB4, EPX, ESR1, F10, F11, FABP4, FGFR2, FKBP1A, FOLH1, GABRA1, GCDH, GCK, GLTP, GSK3B, GSTM1, GSTM2, GSTT2B, HADH, HAGH, HCK, HDAC8, HMGCR, HMOX1, HPGDS, HPN, HRAS, HSD11B1, HSD17B1, HSP90AA1, HTR1A, HTR1B, HTR1D, HTR2A, HTR2B, HTR2C, HTR4, HTR5A, HTR6, HTR7, IL2, INSR, JAK2, KAT2B, KDR, KIT, LCK, LGALS2, LGALS3, LTA4H, MAOB, MAPK1, MAPK10, MAPK14, MET, METAP2, MIF, MME, MMP1, MMP12, MMP13, MMP8, MPO, MTHFD1, MTNR1A, MTNR1B, NOS2, NQO2, NR1H2, NR1H3, NR3C1, NR3C2, OAT, PDE3B, PDE4B, PDE4D, PDPK1, PGF, PGR, PIM1, PKIA, PLA2G10, PLAU, PNMT, PPARG, PPIA, PPP1CC, PPP5C, PTGS2, PTPN1, PYGL, QPCT, RAB11A, RAB5A, RAB9A, RAP2A, REG1A, RORB, RXRA, SERPINA1, SETD7, SHBG, SLC6A2, SLC6A3, SNCA, SOD2, SORD, SRC, STAT1, SULT2A1, TEK, TGFB2, TGFBR1, THRB, TK1, TPH1, TREM1, TTR, UCK2, VDR, WARS1, XIAP

Column: Table_3.xlsx-Sheet1-Supplement_3_The_topological_parameter_of_45_significant_DOR-related_targets
Caption: centrality (BC), and closeness centrality (CC), which were 47.14553991, 0.004491643, and 0.527211414, respectively ( **Supplementary 3**)  Click here for additional data file
Genes (45): AKT1, ALB, AR, BDNF, BRCA1, CASP3, CASP8, CCND1, CD34, CDH1, CDKN2A, CTNNB1, CYP19A1, EGF, EGFR, ERBB2, ESR1, FGF2, FN1, GAPDH, HRAS, IGF1, IGF2, IL6, INS, JAK1, KIT, KRAS, LEP, MAPK1, MTOR, MYC, NOTCH1, PIK3CA, PRL, PTEN, PTGS2, SMAD4, SOX9, SRC, STAT3, TNF, TP53, VEGFA, WT1

Column: fendo-12-630504.nxml--Targets; Table_5.xlsx-Sheet1-Supplement_5_The_topological_parameter_of_8_hub_targets_in_this_PPI_network
Caption: melatonin. The active site parameters of each target were calculated and are listed in **Table 2**  Docking parameters and resultsAKT1ALBAREGFRESR1HRASMAPK1SRC
Genes (8): AKT1, ALB, AR, EGFR, ESR1, HRAS, MAPK1, SRC
